Paper: PMC11622445
Source: Rummagene, which extracts columns of genes from supplementary tables. Genes are given as human symbols even where the study used another organism, and not in the table's order.

Column: abo-87-02-e2023-0338.nxml-Table_1-Marker
Genes (5): CD34, PDPN, PECAM1, SLC2A1, VEGFA
